Paper: PMC10902370
Gene lists read by software from the paper's tables and supplementary files (Rummagene). Names were converted to human gene symbols, whatever the organism studied; row order is not kept.

Column: 41598_2024_Article_55478.nxml-Table_4-Accession
Genes (42): ACTG1, ALDH1A1, HSPD1, ALDH1A2, GLUD1, PRPS2, ACTC1, ATIC, LDHA, GLUL, HSPA8, LDHB, ACTB, CAPZB, ENO2, ALB, HSP90B1, ACTA2, FABP1, PAICS, PCK2, ENO1, GAPDH, UQCRFS1, HSPA5, TPI1, HSP90AB1, GART, ANXA5, SOD1, ACTA1, RABL3, GOT2, HBE1, ACTG2, HSPA9, MDH1, ENO3, ALDOB, RPLP0, ADH1A, HBB
